Paper: PMC6879564
Gene lists read by software from the paper's tables and supplementary files (Rummagene). Names were converted to human gene symbols, whatever the organism studied; row order is not kept.

Column: 41467_2019_13115_MOESM18_ESM.xlsx-Figure_5g-Unnamed_8
Genes (5): BCL2, HSPA1A, CD34, PECAM1, TP53

Column: 41467_2019_13115_MOESM18_ESM.xlsx-Figure_7h-Unnamed_18
Genes (6): CCL5, IL10, BAG6, GPANK1, C6orf47, PRB3
